Paper: PMC10848378 (part 4 of 4)
Source: Rummagene, which extracts columns of genes from supplementary tables. Genes are given as human symbols even where the study used another organism, and not in the table's order.

Column: 13287_2024_3639_MOESM1_ESM.xlsx-Vesiclepedia-Osteo-EVs_vs_Top_100_Vesiclepedia
Genes (77): A2M, ACLY, ACTN1, ACTN4, AHCY, ALDOA, ANXA1, ANXA2, ANXA5, ANXA6, C3, CAP1, CCT2, CCT3, CCT4, CCT6A, CCT8, CD63, CD81, CD9, CDC42, CFL1, CLIC1, CLTC, EEF1A1, EEF2, EIF4A1, ENO1, EZR, FASN, FLNA, FLOT1, FN1, GAPDH, GDI2, GNAI2, GNB1, GPI, GSN, H4C1, HSP90AA1, HSP90AB1, HSPA5, HSPA8, IQGAP1, ITGB1, KPNB1, KRT1, LDHA, LDHB, LGALS3BP, MSN, MYH9, PDCD6IP, PFN1, PGK1, PKM, PPIA, PRDX1, PRDX2, RAB10, RAB7A, RAN, RAP1B, SDCBP, SLC3A2, TCP1, TLN1, TPI1, TUBB4B, UBA1, VCP, YWHAB, YWHAE, YWHAG, YWHAQ, YWHAZ

Column: 13287_2024_3639_MOESM1_ESM.xlsx-Vesiclepedia-Naïve-EVs_vs_Vesiclepedia
Genes (823): A2M, AARS1, ABI3BP, ACLY, ACOT7, ACP2, ACTC1, ACTG1, ACTN1, ACTN4, ACTR1A, ACTR2, ACTR3, ADAM10, ADAM15, ADAMTS1, ADAMTS12, ADD1, ADGRL2, ADGRV1, ADH5, AEBP1, AGRN, AHCY, AHNAK, AK1, AKAP12, ALCAM, ALDOA, ALDOC, ALPL, AMPD2, ANGPT1, ANGPTL2, ANGPTL4, ANPEP, ANXA1, ANXA11, ANXA2, ANXA4, ANXA5, ANXA6, ANXA7, AP1B1, AP1G1, AP1M1, AP2A1, AP2A2, AP2B1, AP2M1, APEH, APEX1, APOB, APOE, APOM, APP, APPL1, APPL2, ARCN1, ARF3, ARHGAP1, ARHGDIA, ARL6IP5, ARL8B, ARMC5, ARPC1A, ARPC1B, ARPC2, ARPC3, ARPC4, ASNS, ATIC, ATL3, ATP1A1, ATP1B3, ATP2B4, ATP5F1B, ATP6V1A, ATP6V1B2, ATRN, AXL, AZGP1, B4GALT1, BAG2, BASP1, BCAT1, BGN, BLMH, BLVRA, BRPF1, BSG, BST1, C1QTNF3, C1R, C1S, C3, CA12, CAD, CALM3, CALML5, CALR, CALU, CAMK2D, CAND1, CAP1, CAP2, CAPN1, CAPN2, CAPNS1, CAPZA1, CAPZA2, CAPZB, CARS1, CASK, CASP14, CAV1, CAVIN1, CCDC171, CCN2, CCT2, CCT3, CCT4, CCT5, CCT6A, CCT7, CCT8, CD109, CD248, CD44, CD59, CD63, CD81, CD82, CD9, CDC42, CDH11, CDH13, CENPF, CFH, CFL1, CFTR, CHPF2, CHST12, CHST14, CKAP4, CKB, CLEC11A, CLIC1, CLIC4, CLIP1, CLSTN1, CLTA, CLTC, CLU, CNDP2, CNN3, CNP, COL11A1, COL12A1, COL14A1, COL15A1, COL16A1, COL17A1, COL18A1, COL1A1, COL1A2, COL3A1, COL4A1, COL4A2, COL4A3, COL5A1, COL5A2, COL6A1, COL6A2, COL6A3, COL7A1, COL8A1, COMP, COPA, COPB1, COPB2, COPE, COPG1, COPS2, COPS4, COPS5, COPS7A, COPZ1, CORO1B, CORO1C, COTL1, CPA4, CPE, CPNE1, CPNE3, CPSF7, CRTAP, CRY1, CSE1L, CSF1, CSPG4, CTHRC1, CTNNA1, CTNNB1, CTNND1, CTSA, CTSB, CTSD, CTSF, CUL4B, CYFIP1, DAAM2, DARS1, DCD, DCN, DCTN1, DDB1, DDX1, DDX39A, DDX3X, DDX6, DIAPH1, DKK3, DNAJB11, DNAJB4, DNM1L, DNM2, DNPEP, DPP3, DPYSL2, DPYSL3, DSC1, DSG1, DSP, DST, DSTN, DYNC1H1, DYNC1LI1, ECM1, EDIL3, EEA1, EEF1A1, EEF1B2, EEF1G, EEF2, EFEMP1, EFEMP2, EHD1, EHD2, EHD4, EIF2S3, EIF3A, EIF3B, EIF3E, EIF3F, EIF3L, EIF4A1, EMILIN1, ENG, ENO1, ENPP2, EPB41L2, EPHA2, EPRS1, ERP44, ETF1, EXT1, EZR, FAM20A, FAP, FARP1, FARSA, FASN, FAT1, FAT4, FBLN1, FBLN5, FBLN7, FBN1, FBN2, FDPS, FERMT2, FKBP10, FKBP4, FLNA, FLNB, FLNC, FLOT1, FLOT2, FMOD, FN1, FN3KRP, FNDC1, FNTA, FRMPD1, FSCN1, FST, FTH1, G6PD, GAA, GALNT5, GANAB, GAPDH, GAS6, GBA1, GBE1, GCC1, GDI1, GDI2, GFPT1, GJA1, GNA14, GNAI2, GNAQ, GNAS, GNB1, GNB2, GNPTG, GOLM1, GPC1, GPC4, GPC6, GPI, GPS1, GRN, GSN, GSR, GSTO1, GSTP1, H2AC20, H2BC21, H3-3A, HAPLN1, HAPLN3, HARS1, HDLBP, HEG1, HEXA, HEXB, HGF, HK1, HLA-A, HMCN1, HNRNPA1L2, HNRNPA3, HNRNPD, HNRNPF, HNRNPH2, HNRNPK, HSP90AA1, HSP90AB1, HSP90B1, HSPA13, HSPA1B, HSPA4, HSPA5, HSPA8, HSPB1, HSPD1, HSPG2, HSPH1, HTRA1, HUWE1, HYOU1, IARS1, IDUA, IGF2R, IGFBP2, IGFBP3, IGFBP4, IGFBP7, IGSF8, ILF2, ILF3, INHBA, IPO5, IPO9, IQGAP1, ISLR, ITGA11, ITGA3, ITGA5, ITGAV, ITGB1, ITGB5, ITK, JUP, KARS1, KCTD12, KIF13B, KIF5B, KLC1, KPNA3, KPNA4, KPNB1, KPRP, KRAS, KRT1, KRT2, KTN1, LAMA1, LAMA2, LAMA3, LAMA4, LAMA5, LAMB1, LAMB2, LAMC1, LAMP1, LAMP2, LAP3, LARS1, LCN2, LDHA, LDHB, LDLR, LGALS1, LGALS3BP, LMAN2, LMNA, LMNB1, LMNB2, LNPEP, LOXL2, LRBA, LRP1, LRRC17, LRRFIP1, LTBP1, LTBP2, LTBP3, LTF, LUM, MACF1, MAMDC2, MAN1A1, MAN1B1, MAN2B1, MANBA, MAP1B, MAP2K1, MAP4, MAPK1, MAPRE2, MARCKS, MDH1, MED12L, MEGF8, MET, MFAP4, MFGE8, MGAT5, MMP14, MRC2, MRGPRF, MSN, MTAP, MUC1, MVP, MXRA5, MYADM, MYH10, MYH9, MYL1, MYL12B, MYL6, MYO1B, MYO1C, MYOF, NAB2, NAGK, NAP1L1, NARS1, NCSTN, NELL1, NEO1, NIBAN2, NID1, NID2, NME1, NMT2, NNMT, NOMO2, NONO, NPC1, NPEPPS, NPR3, NPTN, NQO1, NRBP1, NRP1, NSF, NT5E, NUB1, NUCB1, NUCB2, NUMA1, OBSCN, OLA1, OLFML3, OS9, OSBPL1A, OTUB1, P3H1, P4HA1, P4HA2, P4HB, PABPC1, PAFAH1B2, PAICS, PAMR1, PAPPA, PAPSS2, PARP4, PARVA, PCBP2, PCDHA9, PCOLCE, PDCD6IP, PDGFRB, PDIA3, PDIA6, PDLIM5, PEA15, PFKL, PFKP, PFN1, PGAM1, PGD, PGK1, PGM1, PGM3, PKD1, PKM, PKP1, PLAT, PLAU, PLCB3, PLD3, PLEC, PLIN3, PLOD1, PLOD2, PLOD3, PLPP3, PLS3, PLSCR3, PLTP, PLXDC2, PODN, POLR3B, POSTN, PPFIBP1, PPIA, PPIB, PPIC, PPP1CA, PPP2CB, PPP2R1A, PPP2R2D, PRCP, PRDX1, PRDX2, PRDX4, PRDX6, PRELP, PRG4, PRKAG1, PRKAR1A, PRKAR2A, PRKCSH, PRKDC, PRMT1, PROS1, PRSS23, PSAP, PSMA1, PSMA2, PSMA3, PSMA4, PSMA5, PSMA6, PSMA7, PSMB1, PSMB10, PSMB2, PSMB3, PSMB4, PSMB5, PSMB6, PSMB7, PSMB8, PSMB9, PSMC1, PSMC2, PSMC3, PSMC4, PSMC5, PSMC6, PSMD1, PSMD11, PSMD12, PSMD13, PSMD14, PSMD2, PSMD3, PSMD6, PSMD7, PSME1, PTK7, PTPRG, PTPRK, PTX3, PXDN, PYGB, PYGL, QSOX1, RAB10, RAB14, RAB1A, RAB1B, RAB23, RAB2A, RAB7A, RAB8A, RABEP1, RACK1, RALA, RALGAPB, RAN, RANBP9, RAP1B, RAPH1, RARS1, RBBP4, RCN1, RCN3, RHOC, RNPEP, ROCK2, RPL10A, RPL11, RPL12, RPL13, RPL17, RPL18, RPL23, RPL26, RPL27, RPL35A, RPL9, RPLP0, RPLP2, RPS15A, RPS16, RPS18, RPS2, RPS20, RPS3, RPS3A, RPS4X, RPS5, RPS9, RPSA, RRAS, RRBP1, RTN4, RUVBL1, RUVBL2, S100A10, S100A11, S100A6, S100A8, SCARB2, SCRN1, SCUBE3, SDC4, SDCBP, SEC23A, SEC24A, SEC24D, SEC31A, SEMA3C, SEMA5A, SEMA7A, SERPINA3, SERPINB6, SERPINE1, SERPINE2, SERPINF1, SERPING1, SERPINH1, SFPQ, SLC16A3, SLC1A4, SLC1A5, SLC2A1, SLC38A2, SLC39A14, SLC3A2, SLC44A1, SLC44A2, SLIT3, SLK, SMS, SND1, SOD3, SON, SPAG9, SPARC, SPOCK1, SPTAN1, SPTBN1, SRGN, SRM, SRPX, SRPX2, STAT1, STAT3, STC2, STOM, STRAP, SULF1, SVEP1, SYNCRIP, TAGLN, TAGLN2, TALDO1, TARS1, TCP1, TFG, TGFB1, TGFB1I1, TGFBI, TGM2, THBS1, THBS2, THY1, TIAM1, TIMP1, TIMP2, TIMP3, TKT, TLN1, TLN2, TMED10, TMEM119, TNC, TNFRSF11B, TNPO1, TNS1, TNXB, TOR1B, TP53BP1, TPM1, TPM4, TPP1, TPP2, TPR, TPT1, TRIM28, TRIP11, TSNAX, TSPAN14, TSPAN3, TSPAN4, TSPAN5, TTYH3, TUBA1A, TUBA4A, TUBB, TUBB2A, TUBB3, TUBB4A, TUBB4B, TUBB6, TWF1, TXNDC5, TXNL1, TYMP, UAP1, UBA1, UBA52, UBE2O, UGDH, UGGT1, UGP2, USO1, USP14, USP47, USP5, UTRN, VAMP7, VARS1, VAT1, VBP1, VCAM1, VCAN, VCL, VCP, VIM, VPS33A, VPS35, VTI1B, WARS1, WASF2, WDR1, XPNPEP1, XPO1, XPOT, XRCC5, XRCC6, XYLT1, XYLT2, YES1, YKT6, YWHAB, YWHAE, YWHAG, YWHAH, YWHAQ, YWHAZ, ZDBF2

Column: 13287_2024_3639_MOESM1_ESM.xlsx-Vesiclepedia-Naïve-EVs_vs_Top_100_Vesiclepedia
Genes (81): A2M, ACLY, ACTN1, AHCY, ALDOA, ANXA1, ANXA11, ANXA2, ANXA5, ANXA6, ANXA7, ATP1A1, BSG, C3, CAP1, CCT2, CCT3, CCT4, CCT6A, CCT8, CD63, CD81, CD9, CDC42, CFL1, CLIC1, CLTC, EEF1A1, EEF2, EIF4A1, ENO1, EZR, FASN, FLNA, FLOT1, FN1, GAPDH, GDI2, GNAI2, GNAS, GNB1, GNB2, GPI, GSN, HSP90AA1, HSP90AB1, HSPA5, HSPA8, IQGAP1, ITGB1, KPNB1, KRT1, LDHA, LDHB, LGALS3BP, MSN, MYH9, PDCD6IP, PFN1, PGK1, PKM, PPIA, PRDX1, PRDX2, RAB10, RAB7A, RALA, RAN, RAP1B, SDCBP, SLC3A2, TCP1, TLN1, TUBB4B, UBA1, VCP, YWHAB, YWHAE, YWHAG, YWHAQ, YWHAZ

Column: 13287_2024_3639_MOESM1_ESM.xlsx-Commone_EV_proteins-T_Gene_name
Genes (740): A2M, AARS1, ABCA10, ABI3BP, ACAN, ACLY, ACOT7, ACP2, ACTC1, ACTG1, ACTN1, ACTN4, ACTR1A, ACTR2, ACTR3, ADAM10, ADAM15, ADAMTS1, ADAMTS12, ADAMTS7, ADAMTSL1, ADD1, ADGRL2, ADGRV1, ADH5, AEBP1, AGRN, AHCY, AHNAK, AK1, AKAP12, ALCAM, ALDOA, ALDOC, ALPL, AMPD2, ANGPT1, ANGPTL2, ANGPTL4, ANPEP, ANXA1, ANXA2, ANXA5, ANXA6, AP1B1, AP1G1, AP1M1, AP2A1, AP2A2, AP2B1, AP2M1, APEH, APEX1, APLP1, APMAP, APOB, APOE, APOM, APP, APPL1, APPL2, ARHGAP1, ARHGDIA, ARL6IP5, ARL8B, ARMC5, ARPC1A, ARPC1B, ARPC2, ARPC3, ARPC4, ATL3, ATP5F1B, ATP6V1A, ATP6V1B2, ATRN, AXL, B4GALT1, BAG2, BASP1, BGN, BLMH, BMP1, BST1, C1R, C1S, C3, CA12, CAD, CALML5, CALR, CALU, CAMK2D, CAND1, CAP1, CAP2, CAPN1, CAPN2, CAPNS1, CAPZA1, CAPZA2, CAPZB, CARS1, CASK, CASP14, CCBE1, CCDC80, CCN2, CCN4, CCT2, CCT3, CCT4, CCT5, CCT6A, CCT7, CCT8, CD109, CD248, CD44, CD59, CD63, CD81, CD82, CD9, CDC42, CDH11, CEMIP, CENPF, CFH, CFL1, CFTR, CHD8, CHPF2, CHST12, CHST14, CHSY3, CKAP4, CLEC11A, CLIC1, CLIC4, CLIP1, CLSTN1, CLTA, CLTC, CLU, CNDP2, CNN3, COL11A1, COL12A1, COL14A1, COL15A1, COL16A1, COL17A1, COL18A1, COL1A1, COL1A2, COL3A1, COL4A1, COL4A2, COL4A3, COL5A1, COL5A2, COL5A3, COL6A1, COL6A2, COL6A3, COL7A1, COL8A1, COLGALT1, COMMD9, COMP, COPA, COPB1, COPB2, COPG1, COPS2, COPS4, COPS5, COPS7A, COPS7B, COPZ1, CORO1C, COTL1, CPA4, CRTAP, CRY1, CSE1L, CSF1, CSPG4, CSTF2, CTHRC1, CTSA, CTSB, CTSD, CTSF, CUL4B, CYFIP1, DAAM2, DARS1, DCN, DCTN1, DDB1, DDX39A, DDX3X, DDX6, DIAPH1, DKK3, DNAJB11, DNAJB4, DNM1L, DNM2, DNPEP, DNTTIP2, DPP3, DPYSL2, DPYSL3, DSG1, DSP, DST, DSTN, DYNC1H1, DYNC1LI1, ECM1, ECM2, EDIL3, EEA1, EEF1A1, EEF1B2, EEF1G, EEF2, EFEMP1, EFEMP2, EHD1, EHD2, EIF3A, EIF3B, EIF3F, EIF3L, EIF4A1, EMILIN1, ENO1, ENPP2, EPB41L2, EPRS1, ERP44, EXT1, EZR, FAM20A, FAP, FARP1, FASN, FAT1, FAT4, FBLN1, FBLN5, FBLN7, FBN1, FBN2, FCHSD2, FERMT2, FKBP10, FKBP9, FLNA, FLNB, FLNC, FLOT1, FMOD, FN1, FNDC1, FNTA, FRMPD1, FSCN1, FST, FSTL1, FTH1, GAA, GALNT5, GANAB, GAPDH, GAS6, GASK1B, GBA1, GDI2, GFPT1, GNA14, GNAI2, GNB1, GNPTG, GOLM1, GOPC, GPC1, GPC4, GPC6, GPI, GPS1, GRN, GSN, GSR, GSTO1, GSTP1, H2AC20, H2BC21, H3-3A, HAPLN1, HAPLN3, HARS1, HEG1, HEXA, HEXB, HGF, HIP1, HK1, HLA-A, HMCN1, HNRNPD, HNRNPF, HNRNPK, HSP90AA1, HSP90AB1, HSP90B1, HSPA13, HSPA1B, HSPA4, HSPA5, HSPA8, HSPB1, HSPD1, HSPG2, HSPH1, HTRA1, HUWE1, HYOU1, IARS1, IDUA, IGF2R, IGFBP3, IGFBP7, IGSF8, ILF2, ILF3, INHBA, IPO5, IPO9, IQGAP1, ISLR, ITGA11, ITGA3, ITGA5, ITGAV, ITGB1, ITGB5, ITK, JAM3, KARS1, KCTD12, KIF13B, KIF5B, KLC1, KPNA3, KPNA4, KPNB1, KPRP, KRAS, KRT1, KRT2, KTN1, LAMA1, LAMA2, LAMA3, LAMA4, LAMA5, LAMB1, LAMB2, LAMC1, LAMP1, LAMP2, LAP3, LARS1, LDHA, LDHB, LDLR, LGALS1, LGALS3BP, LMNA, LMNB1, LMNB2, LNPEP, LOXL1, LOXL2, LRP1, LRRFIP1, LTBP1, LTBP2, LTBP3, LUM, MACF1, MAMDC2, MAN1A1, MAN1B1, MAN2B1, MANBA, MAP1B, MAP2K1, MAP4, MAPK1, MAPRE2, MARCKS, MDH1, MED12L, MEGF8, MET, MFAP2, MFAP4, MFAP5, MFGE8, MGAT5, MMP11, MMP14, MMP2, MRC2, MSN, MTCL1, MVP, MXRA5, MYADM, MYH10, MYH9, MYL1, MYL12B, MYL6, MYOF, NAB2, NAGK, NCSTN, NDNF, NELL1, NEO1, NIBAN2, NID1, NID2, NME1, NMT2, NNMT, NOMO2, NOTCH3, NPC1, NPEPPS, NPR3, NQO1, NRBP1, NRP1, NRP2, NT5E, NUCB1, NUCB2, NUMA1, OBSCN, OLA1, OLFML2B, OLFML3, OS9, OSBPL1A, OTUB1, P3H1, P4HA1, P4HA2, P4HB, PABPC1, PAICS, PAMR1, PAPPA, PARP4, PCDH18, PCDHA9, PCOLCE, PDCD6IP, PDGFRB, PDIA3, PDIA6, PFKL, PFKP, PFN1, PGAM1, PGD, PGK1, PGM1, PGM3, PKD1, PKM, PLAT, PLAU, PLCB3, PLEC, PLIN3, PLOD1, PLOD2, PLOD3, PLS3, PLSCR3, PLTP, PLXDC2, PODN, POLR3B, POSTN, PPFIBP1, PPIA, PPIB, PPIC, PPP1CA, PPP2CB, PPP2R1A, PPP2R2D, PRCP, PRDX1, PRDX2, PRDX4, PRDX6, PRELP, PRKCSH, PRKDC, PRMT1, PROS1, PRSS23, PSAP, PSMA1, PSMA2, PSMA3, PSMA4, PSMA5, PSMA6, PSMA7, PSMB1, PSMB10, PSMB2, PSMB3, PSMB4, PSMB5, PSMB6, PSMB7, PSMB8, PSMB9, PSMC1, PSMC2, PSMC3, PSMC5, PSMD1, PSMD11, PSMD12, PSMD13, PSMD14, PSMD2, PSMD3, PSMD6, PSMD7, PSME1, PTGIS, PTK7, PTPRG, PTPRK, PTX3, PXDN, PYGB, PYGL, QSOX1, RAB10, RAB14, RAB1B, RAB7A, RABEP1, RACK1, RALGAPB, RAN, RAP1B, RBBP4, RCN1, RCN3, RHOC, ROCK2, RPL10A, RPL11, RPL12, RPL17, RPL18, RPL23, RPL27, RPL35A, RPLP0, RPLP2, RPS15A, RPS16, RPS18, RPS2, RPS20, RPS3, RPS3A, RPS4X, RPS5, RPS9, RPSA, RRAS, RRBP1, RTN4, RUVBL1, RUVBL2, S100A11, S100A6, SACK1A, SCARB2, SCUBE3, SDC4, SDCBP, SEC23A, SEC24D, SEC31A, SEMA4C, SEMA5A, SEMA7A, SEPTIN11, SEPTIN7, SEPTIN9, SERPINA3, SERPINB6, SERPINE1, SERPINE2, SERPINF1, SERPING1, SERPINH1, SFPQ, SLC1A5, SLC2A1, SLC3A2, SLC44A1, SLIT3, SLK, SMS, SND1, SNED1, SON, SPAG9, SPARC, SPOCK1, SPTAN1, SPTBN1, SRGN, SRPX, SRPX2, SSC5D, STAT1, STC2, STOM, SULF1, SVEP1, SYNCRIP, TAGLN, TAGLN2, TARS1, TCP1, TFG, TGFB1, TGFB1I1, TGFBI, TGM2, THBS1, THBS2, THBS3, THY1, TIAM1, TIMP1, TIMP2, TIMP3, TKT, TLN1, TNC, TNFAIP6, TNFRSF11B, TNXB, TOR1B, TP53BP1, TPM1, TPM4, TPP1, TPP2, TPR, TRIM28, TRIP11, TSNAX, TSPAN14, TSPAN3, TSPAN4, TSPAN5, TTYH3, TUBA1A, TUBA4A, TUBB, TUBB2A, TUBB3, TUBB4A, TUBB4B, TWF1, TXNDC5, TXNL1, UAP1, UBA1, UBA52, UBE2O, UGDH, UGGT1, UGP2, USO1, USP14, USP5, UTRN, VAT1, VBP1, VCAM1, VCAN, VCL, VCP, VIM, VPS33A, VTI1B, WARS1, WASF2, WDR1, XPNPEP1, XPO1, XPOT, XRCC5, XRCC6, XYLT1, XYLT2, YKT6, YWHAB, YWHAE, YWHAG, YWHAH, YWHAQ, YWHAZ, ZDBF2, ZNF607

Column: 13287_2024_3639_MOESM1_ESM.xlsx-Stat_Analysis-gene
Genes (744): A2M, AARS1, ABCA10, ABI3BP, ACAN, ACLY, ACOT7, ACP2, ACTC1, ACTG1, ACTN1, ACTN4, ACTR1A, ACTR2, ACTR3, ADAM10, ADAM15, ADAMTS1, ADAMTS12, ADAMTS7, ADAMTSL1, ADD1, ADGRL2, ADGRV1, ADH5, AEBP1, AGRN, AHCY, AHNAK, AK1, AKAP12, ALCAM, ALDOA, ALDOC, ALPL, AMPD2, ANGPT1, ANGPTL2, ANGPTL4, ANPEP, ANXA1, ANXA2, ANXA5, ANXA6, AP1B1, AP1G1, AP1M1, AP2A1, AP2A2, AP2B1, AP2M1, APEH, APEX1, APLP1, APMAP, APOB, APOE, APOM, APP, APPL1, APPL2, ARHGAP1, ARHGDIA, ARL6IP5, ARL8B, ARMC5, ARPC1A, ARPC1B, ARPC2, ARPC3, ARPC4, ATL3, ATP5F1B, ATP6V1A, ATP6V1B2, ATRN, AXL, B4GALT1, BAG2, BASP1, BGN, BLMH, BMP1, BST1, C1R, C1S, C3, CA12, CAD, CALM3, CALML5, CALR, CALU, CAMK2D, CAND1, CAP1, CAP2, CAPN1, CAPN2, CAPNS1, CAPZA1, CAPZA2, CAPZB, CARS1, CASK, CASP14, CCBE1, CCDC80, CCN2, CCN4, CCT2, CCT3, CCT4, CCT5, CCT6A, CCT7, CCT8, CD109, CD248, CD44, CD59, CD63, CD81, CD82, CD9, CDC42, CDH11, CEMIP, CENPF, CFH, CFL1, CFTR, CHD8, CHPF2, CHST12, CHST14, CHSY3, CKAP4, CLEC11A, CLIC1, CLIC4, CLIP1, CLSTN1, CLTA, CLTC, CLU, CNDP2, CNN3, COL11A1, COL12A1, COL14A1, COL15A1, COL16A1, COL17A1, COL18A1, COL1A1, COL1A2, COL3A1, COL4A1, COL4A2, COL4A3, COL5A1, COL5A2, COL5A3, COL6A1, COL6A2, COL6A3, COL7A1, COL8A1, COLGALT1, COMMD9, COMP, COPA, COPB1, COPB2, COPG1, COPS2, COPS4, COPS5, COPS7A, COPS7B, COPZ1, CORO1C, COTL1, CPA4, CRTAP, CRY1, CSE1L, CSF1, CSPG4, CSTF2, CTHRC1, CTSA, CTSB, CTSD, CTSF, CUL4B, CYFIP1, DAAM2, DARS1, DCN, DCTN1, DDB1, DDX39A, DDX3X, DDX6, DIAPH1, DKK3, DNAJB11, DNAJB4, DNM1L, DNM2, DNPEP, DNTTIP2, DPP3, DPYSL2, DPYSL3, DSG1, DSP, DST, DSTN, DYNC1H1, DYNC1LI1, ECM1, ECM2, EDIL3, EEA1, EEF1A1, EEF1B2, EEF1G, EEF2, EFEMP1, EFEMP2, EHD1, EHD2, EIF3A, EIF3B, EIF3F, EIF3L, EIF4A1, EMILIN1, ENO1, ENPP2, EPB41L2, EPRS1, ERP44, EXT1, EZR, FAM20A, FAP, FARP1, FASN, FAT1, FAT4, FBLN1, FBLN5, FBLN7, FBN1, FBN2, FCHSD2, FERMT2, FKBP10, FKBP9, FLNA, FLNB, FLNC, FLOT1, FMOD, FN1, FNDC1, FNTA, FRMPD1, FSCN1, FST, FSTL1, FTH1, GAA, GALNT5, GANAB, GAPDH, GARS1, GAS6, GASK1B, GBA1, GDI2, GFPT1, GNA14, GNAI2, GNB1, GNPTG, GOLM1, GOPC, GPC1, GPC4, GPC6, GPI, GPS1, GRN, GSN, GSR, GSTO1, GSTP1, H2AC20, H2BC21, H3-3A, HAPLN1, HAPLN3, HARS1, HEG1, HEXA, HEXB, HGF, HIP1, HK1, HLA-A, HMCN1, HNRNPD, HNRNPF, HNRNPK, HSP90AA1, HSP90AB1, HSP90B1, HSPA13, HSPA1B, HSPA4, HSPA5, HSPA8, HSPB1, HSPD1, HSPG2, HSPH1, HTRA1, HUWE1, HYOU1, IARS1, IDUA, IGF2R, IGFBP3, IGFBP7, IGSF8, ILF2, ILF3, INHBA, IPO5, IPO9, IQGAP1, ISLR, ITGA11, ITGA3, ITGA5, ITGAV, ITGB1, ITGB5, ITK, JAM3, KARS1, KCTD12, KIF13B, KIF5B, KLC1, KPNA3, KPNA4, KPNB1, KPRP, KRAS, KRT1, KRT2, KTN1, LAMA1, LAMA2, LAMA3, LAMA4, LAMA5, LAMB1, LAMB2, LAMC1, LAMP1, LAMP2, LAP3, LARS1, LDHA, LDHB, LDLR, LGALS1, LGALS3BP, LMNA, LMNB1, LMNB2, LNPEP, LOXL1, LOXL2, LRP1, LRRFIP1, LTBP1, LTBP2, LTBP3, LUM, MACF1, MAMDC2, MAN1A1, MAN1B1, MAN2B1, MANBA, MAP1B, MAP2K1, MAP4, MAPK1, MAPRE2, MARCKS, MDH1, MED12L, MEGF8, MET, MFAP2, MFAP4, MFAP5, MFGE8, MGAT5, MMP11, MMP14, MMP2, MRC2, MSN, MTCL1, MVP, MXRA5, MYADM, MYH10, MYH9, MYL1, MYL12B, MYL6, MYOF, NAB2, NAGK, NCSTN, NDNF, NELL1, NEO1, NIBAN2, NID1, NID2, NME1, NMT2, NNMT, NOMO2, NOTCH3, NPC1, NPEPPS, NPR3, NQO1, NRBP1, NRP1, NRP2, NT5E, NUCB1, NUCB2, NUMA1, OBSCN, OLA1, OLFML2B, OLFML3, OS9, OSBPL1A, OTUB1, P3H1, P4HA1, P4HA2, P4HB, PABPC1, PAICS, PAMR1, PAPPA, PARP4, PCDH18, PCDHA9, PCOLCE, PDCD6IP, PDGFRB, PDIA3, PDIA6, PFKL, PFKP, PFN1, PGAM1, PGD, PGK1, PGM1, PGM3, PKD1, PKM, PLAT, PLAU, PLCB3, PLEC, PLIN3, PLOD1, PLOD2, PLOD3, PLS3, PLSCR3, PLTP, PLXDC2, PODN, POLR3B, POSTN, PPFIBP1, PPIA, PPIB, PPIC, PPP1CA, PPP2CB, PPP2R1A, PPP2R2D, PRCP, PRDX1, PRDX2, PRDX4, PRDX6, PRELP, PRKCSH, PRKDC, PRMT1, PROS1, PRSS23, PSAP, PSMA1, PSMA2, PSMA3, PSMA4, PSMA5, PSMA6, PSMA7, PSMB1, PSMB10, PSMB2, PSMB3, PSMB4, PSMB5, PSMB6, PSMB7, PSMB8, PSMB9, PSMC1, PSMC2, PSMC3, PSMC5, PSMD1, PSMD11, PSMD12, PSMD13, PSMD14, PSMD2, PSMD3, PSMD6, PSMD7, PSME1, PTGIS, PTK7, PTPRG, PTPRK, PTX3, PXDN, PYGB, PYGL, QSOX1, RAB10, RAB14, RAB1B, RAB7A, RABEP1, RACK1, RALGAPB, RAN, RAP1B, RBBP4, RCN1, RCN3, RHOC, ROCK2, RPL10A, RPL11, RPL12, RPL17, RPL18, RPL23, RPL27, RPL35A, RPLP0, RPLP2, RPS15A, RPS16, RPS18, RPS2, RPS20, RPS3, RPS3A, RPS4X, RPS5, RPS9, RPSA, RRAS, RRBP1, RTN4, RUVBL1, RUVBL2, S100A11, S100A6, SACK1A, SARS1, SCARB2, SCUBE3, SDC4, SDCBP, SEC23A, SEC24D, SEC31A, SEMA4C, SEMA5A, SEMA7A, SEPTIN11, SEPTIN2, SEPTIN7, SEPTIN9, SERPINA3, SERPINB6, SERPINE1, SERPINE2, SERPINF1, SERPING1, SERPINH1, SFPQ, SLC1A5, SLC2A1, SLC3A2, SLC44A1, SLIT3, SLK, SMS, SND1, SNED1, SON, SPAG9, SPARC, SPOCK1, SPTAN1, SPTBN1, SRGN, SRPX, SRPX2, SSC5D, STAT1, STC2, STOM, SULF1, SVEP1, SYNCRIP, TAGLN, TAGLN2, TARS1, TCP1, TFG, TGFB1, TGFB1I1, TGFBI, TGM2, THBS1, THBS2, THBS3, THY1, TIAM1, TIMP1, TIMP2, TIMP3, TKT, TLN1, TNC, TNFAIP6, TNFRSF11B, TNXB, TOR1B, TP53BP1, TPM1, TPM4, TPP1, TPP2, TPR, TRIM28, TRIP11, TSNAX, TSPAN14, TSPAN3, TSPAN4, TSPAN5, TTYH3, TUBA1A, TUBA4A, TUBB, TUBB2A, TUBB3, TUBB4A, TUBB4B, TWF1, TXNDC5, TXNL1, UAP1, UBA1, UBA52, UBE2O, UGDH, UGGT1, UGP2, USO1, USP14, USP5, UTRN, VAT1, VBP1, VCAM1, VCAN, VCL, VCP, VIM, VPS33A, VTI1B, WARS1, WASF2, WDR1, XPNPEP1, XPO1, XPOT, XRCC5, XRCC6, XYLT1, XYLT2, YKT6, YWHAB, YWHAE, YWHAG, YWHAH, YWHAQ, YWHAZ, ZDBF2, ZNF607

Column: 13287_2024_3639_MOESM1_ESM.xlsx-Upregulated_in_Osteo-EVs-gene
Genes (96): ACTN1, ACTN4, AKAP12, APEH, APP, ATRN, AXL, BAG2, BGN, BLMH, CALR, CAP1, CAPN2, CD109, CD248, CHD8, CKAP4, CLIP1, CLSTN1, COL7A1, CSF1, CTSB, DCN, DKK3, DNM1L, DNPEP, ECM1, FAM20A, FBN2, FLNC, FTH1, GALNT5, GOLM1, GRN, HSPA4, IGF2R, IGFBP7, ILF3, IPO9, KCTD12, LDLR, LRP1, LTBP1, LTBP2, MACF1, MDH1, MED12L, MEGF8, MFAP4, MGAT5, MRC2, MYL1, NEO1, NRP1, NUCB1, NUCB2, NUMA1, OLFML2B, OS9, PABPC1, PCDH18, PLTP, PPFIBP1, PRDX4, PRKCSH, PSAP, PSMB5, PSMB8, PTPRG, PTPRK, RCN3, RPL12, RPL27, RRBP1, RUVBL2, SDC4, SEMA5A, SERPING1, SPOCK1, SRGN, SRPX2, STC2, TFG, TGFB1, TIAM1, TKT, TNXB, TPM1, TPM4, TSNAX, TXNDC5, UGP2, VBP1, VCAM1, XYLT1, XYLT2

Column: 13287_2024_3639_MOESM1_ESM.xlsx-Upregulated_in_Naïve-EVs-gene
Genes (90): ACAN, ACTC1, ADAM15, ADGRV1, AGRN, ANXA1, ANXA2, ANXA5, ANXA6, APEX1, ARL8B, ATP5F1B, ATP6V1A, ATP6V1B2, BST1, CALU, CAMK2D, CCDC80, CFTR, CNN3, COL1A1, COL3A1, COLGALT1, COPA, COPB1, COPB2, CSTF2, CYFIP1, DPYSL3, DYNC1H1, EDIL3, EHD1, EHD2, EPB41L2, EPRS1, FARP1, FBLN5, FKBP9, GFPT1, GNA14, GNAI2, GNB1, GOPC, HAPLN1, HAPLN3, HMCN1, HSPG2, IARS1, ITGA3, ITGB1, ITK, LAMP1, LARS1, LOXL2, MFGE8, MVP, MXRA5, MYOF, NDNF, NMT2, P4HA2, PARP4, PFKL, PLOD2, PLSCR3, PRKDC, PTGIS, RAB1B, RAP1B, RRAS, SCARB2, SEMA4C, SLC1A5, SLC2A1, SLC3A2, SLIT3, STAT1, STOM, TAGLN, THY1, TUBB, TUBB2A, TUBB3, TUBB4A, TUBB4B, TWF1, VCAN, VPS33A, WASF2, XPOT

Column: 13287_2024_3639_MOESM1_ESM.xlsx-CT_values_PCR_gen_array-Unnamed_0
Genes (94): AHSG, ALPL, AMBN, AMELY, ARSL, BGLAP, BMP1, BMP2, BMP3, BMP4, BMP5, BMP6, BMP7, BMPR1A, CALCR, CASR, CDH11, COL10A1, COL11A1, COL12A1, COL14A1, COL15A1, COL16A1, COL17A1, COL18A1, COL19A1, COL1A1, COL1A2, COL2A1, COL3A1, COL4A3, COL4A4, COL4A5, COL5A1, COL7A1, COL9A2, COMP, CSF2, CSF3, DMP1, DSPP, EGF, EGFR, ENAM, FGF1, FGF2, FGF3, FGFR1, FGFR2, FGFR3, FLT1, GAPDH, GDF10, GUSB, HPRT1, IBSP, IGF1, IGF1R, IGF2, MGP, MINPP1, MMP13, MMP2, MMP8, MSX1, MSX2, PDGFA, PHEX, RUNX2, SMAD1, SMAD2, SMAD3, SMAD4, SMAD5, SMAD6, SMAD7, SMAD9, SOX9, SPARC, SPP1, STATH, TFIP11, TGFB1, TGFB2, TGFB3, TGFBR1, TGFBR2, TUFT1, TWIST1, TWIST2, VDR, VEGFA, VEGFB, VEGFC
